Paper: PMC11965368
Source: Rummagene, which extracts columns of genes from supplementary tables. Genes are given as human symbols even where the study used another organism, and not in the table's order.

Column: 41419_2025_Article_7585.nxml-Table_2-Subunit
Genes (6): JARID2, SUZ12, EPOP, EZHIP, AEBP2, EED
